Paper: PMC13684842
Source: Rummagene, which extracts columns of genes from supplementary tables. Genes are given as human symbols even where the study used another organism, and not in the table's order.

Column: BNJ-12-5-664-s1.pdf-0-Item
Genes (8): KRT9, KRT3, KRT5, KRT4, KRT7, KRT14, KRT1, KRT10

Column: BNJ-12-5-664-s1.pdf-1-K15
Genes (8): KRT24, KRT17, KRT16, KRT18, KRT23, KRT19, KRT25, KRT20

Column: BNJ-12-5-664-s1.pdf-8-K4
Genes (14): KRT16, KRT14, KRT15, KRT18, KRT5, KRT24, KRT25, KRT7, KRT17, KRT10, KRT20, KRT23, KRT9, KRT19

Column: BNJ-12-5-664-s1.pdf-12-K5
Genes (13): KRT14, KRT19, KRT10, KRT15, KRT24, KRT7, KRT20, KRT17, KRT25, KRT18, KRT23, KRT9, KRT16

Column: BNJ-12-5-664-s1.pdf-15-Item
Genes (6): KRT3, KRT7, KRT5, KRT9, KRT1, KRT4

Column: BNJ-12-5-664-s1.pdf-16-K10
Genes (10): KRT19, KRT15, KRT16, KRT14, KRT18, KRT17, KRT20, KRT25, KRT23, KRT24
